Paper: PMC6277210
Gene lists read by software from the paper's tables and supplementary files (Rummagene). Names were converted to human gene symbols, whatever the organism studied; row order is not kept.

Column: NIHMS1508962-supplement-Sup_Table_5.xlsx-Sheet1-Name
Caption: caused by CLN8 deficiency, we analyzed Cln8mnd mice at the pre-symptomatic age of two months1**5**
Genes (39): ABAT, ACADL, ACADM, ACADS, ACSM1, AK3, ALDH2, ALDH4A1, BDH1, CS, CYCS, ECHS1, ECI1, ETFA, ETFB, ETFDH, ETHE1, GCDH, GLUD1, GOT2, GSTK1, HADH, HADHA, HADHB, HMGCL, HSPD1, HSPE1, IVD, MDH2, NDUFA10, NDUFA9, OAT, OTC, PDHA1, PDHB, PRODH, SARDH, SOD2, TST

Column: NIHMS1508962-supplement-Sup_Table_4.xlsx-Sheet1-Name
Caption: matrix proteins (used as a control) showed no overall variation (Supplementary Fig. 2e and **Supplementary Tables 4**)
Genes (19): ABCB6, ARL8A, ATP6V0A1, ATP6V0D1, ATP6V1A, ATP6V1B2, ATP6V1G1, ATP6V1H, CLCN7, GLMP, LAMP1, LAMP2, LAMTOR1, NPC1, P2RX4, PLD3, SCARB2, TCIRG1, TMEM106B

Column: NIHMS1508962-supplement-Sup_Table_1.xlsx-Fig_1a-Unnamed_1
Caption: and 5 and Supplementary Fig. 2, 3, 4, and 5 have been provided as **Supplementary Table 1**
Genes (60): ACP2, ACP5, AGA, ARSA, ARSB, ARSG, ARSK, ASAH1, CTBS, CTSA, CTSB, CTSC, CTSD, CTSF, CTSH, CTSK, CTSL, CTSO, CTSS, CTSZ, FUCA1, GAA, GALC, GALNS, GBA1, GGH, GLA, GLB1, GNS, GUSB, HEXA, HEXB, HPSE, HYAL1, HYAL2, IDS, IDUA, LGMN, LIPA, MAN2B1, MAN2B2, MANBA, MPO, NAAA, NAGA, NAGLU, NEU1, PCYOX1, PLA2G15, PLBD2, PLD3, PPT1, PPT2, PRCP, RNASET2, SCPEP1, SGSH, SIAE, SMPD1, TPP1

Column: NIHMS1508962-supplement-Sup_Table_1.xlsx-Fig_1d-Freq_of_Parent
Caption: and 5 and Supplementary Fig. 2, 3, 4, and 5 have been provided as **Supplementary Table 1**
Genes (55): AGA, ARSA, ARSB, ARSG, ARSK, ASAH1, CTBS, CTSA, CTSB, CTSD, CTSF, CTSK, CTSO, CTSS, CTSZ, DNASE2, FUCA1, GAA, GALC, GALNS, GBA1, GGH, GLA, GLB1, GM2A, GNS, GUSB, HEXB, HPSE, HYAL1, HYAL2, IDS, IGF1, LIPA, MAN2B1, MAN2B2, MANBA, MPO, NAAA, NAGA, NEU1, PCYOX1, PLA2G15, PLBD2, PPT1, PPT2, PRCP, PSAP, RNASET2, SCPEP1, SGSH, SIAE, SMPD1, TGFB1, TPP1

Column: NIHMS1508962-supplement-Sup_Table_1.xlsx-Fig_2a-Unnamed_0
Caption: and 5 and Supplementary Fig. 2, 3, 4, and 5 have been provided as **Supplementary Table 1**
Genes (254): ABAT, ABCB6, ABCD3, ACAA2, ACAD11, ACAD9, ACADL, ACADM, ACADS, ACADVL, ACAT1, ACLY, ACO1, ACO2, ACOX1, ACP2, ACP5, ACSF2, ACSL1, ACSL5, ACSM1, ADH1A, ADH5, AIFM1, AK2, AK3, ALDH1L1, ALDH2, ALDH3A2, ALDH4A1, ALDH6A1, ALDH7A1, ALDH9A1, ARL8A, ARSA, ARSB, ARSG, ASAH1, ASS1, ATP5F1A, ATP5F1B, ATP5F1C, ATP5F1D, ATP5ME, ATP5PB, ATP5PD, ATP5PF, ATP5PO, ATP6V0A1, ATP6V0D1, ATP6V1A, ATP6V1B2, ATP6V1G1, ATP6V1H, BDH1, BPHL, CAPZA2, CAT, CCT7, CISD1, CLCN7, CLTC, COX4I1, COX5A, COX5B, COX6A1, COX6B1, COX7A2, CPQ, CPS1, CPT2, CROT, CS, CTBS, CTSA, CTSB, CTSC, CTSD, CTSF, CTSH, CTSL, CTSO, CTSS, CTSZ, CYCS, DBI, DDAH1, DECR1, DHRS1, DHRS4, DLD, DMGDH, DPP7, ECH1, ECHDC2, ECHS1, ECI1, ECI2, EHHADH, ETFA, ETFB, ETFDH, ETHE1, FASN, FDPS, FLNB, FUCA1, GAA, GALNS, GAPDH, GBA1, GCDH, GLA, GLB1, GLOD4, GLRX5, GLUD1, GLUL, GLYAT, GM2A, GNS, GOT2, GPD1, GPD2, GPX1, GSTK1, GSTZ1, HAAO, HADH, HADHA, HADHB, HEXA, HEXB, HIBADH, HIBCH, HMGCL, HMGCS2, HOGA1, HSD17B10, HSD17B4, HSP90AB1, HSPA9, HSPD1, HSPE1, IDH1, IDH2, IFI30, IVD, KMO, LAMP1, LAMP2, LAMTOR1, LAP3, LDHA, LGMN, LIPA, MAN2B1, MAN2B2, MANBA, MDH1, MDH2, ME1, MGST1, MPST, MTARC1, MTARC2, MTCH2, MTHFD1, NAAA, NAGA, NAGLU, NDUFA10, NDUFA8, NDUFA9, NDUFB5, NDUFS1, NDUFS3, NDUFS5, NDUFS6, NDUFS8, NDUFV1, NDUFV2, NEU1, NIPSNAP1, NME1, NME2, NPC1, NPC2, OAT, OTC, P2RX4, PARK7, PCYOX1, PDHA1, PDHB, PECR, PHB2, PKM, PLA2G15, PLBD2, PLD3, PPT1, PPT2, PRCP, PRDX1, PRDX3, PRDX4, PRDX5, PRDX6, PRODH, PSAP, QDPR, RAB8B, RHOA, RMDN3, RNASET2, SARDH, SCARB2, SCP2, SCPEP1, SDHA, SDHB, SFXN1, SGSH, SHMT2, SLC16A1, SLC25A13, SLC25A3, SLC25A5, SLC27A2, SMPD1, SND1, SOD1, SOD2, SPR, SUCLG1, SUOX, TCIRG1, TGM2, TMEM106B, TPP1, TST, TUFM, TXNRD1, UQCRB, UQCRC1, UQCRC2, UQCRFS1, UQCRH, VAMP8, VDAC1, VDAC2, YWHAE, YWHAZ

Column: NIHMS1508962-supplement-Sup_Table_1.xlsx-Fig_5h-Unnamed_0; NIHMS1508962-supplement-Sup_Table_1.xlsx-Fig_5j-Unnamed_1
Caption: and 5 and Supplementary Fig. 2, 3, 4, and 5 have been provided as **Supplementary Table 1**
Genes (5): CTSD, GALNS, NEU1, PPT1, TPP1

Column: NIHMS1508962-supplement-Sup_Table_1.xlsx-Supplementary_Fig_2f-Unnamed_0
Caption: and 5 and Supplementary Fig. 2, 3, 4, and 5 have been provided as **Supplementary Table 1**
Genes (5): GAA, GALNS, GBA1, GLB1, TPP1

Column: NIHMS1508962-supplement-Sup_Table_1.xlsx-Supplementary_Fig_2g-Unnamed_5
Caption: and 5 and Supplementary Fig. 2, 3, 4, and 5 have been provided as **Supplementary Table 1**
Genes (5): CTSB, CTSD, GAA, GLB1, TPP1

Column: NIHMS1508962-supplement-Sup_Table_2.xlsx-Sheet1-Gene
Caption: lysosomal proteins such as oligosaccharyltransferase genes, γ-secretase complex genes, and sulfatase modifying factor genes (**Supplementary Table 2**)
Genes (72): AGPAT2, AGTRAP, ALG3, ARL6IP5, AUP1, BACE1, BACE2, BCAP31, BSCL2, CALU, CERS2, CLN8, CLSTN1, CNPY3, COLGALT1, CYP1B1, DDOST, ELOVL1, EPHX1, ERP29, EXT2, FKBP9, G6PC3, GPAA1, HMOX1, HSD3B7, IFNGR1, KDELR1, LMF1, LPCAT2, LPCAT3, LRPAP1, MGST3, ORMDL2, OS9, P4HB, PDIA3, PDIA5, PIGS, PIGT, PLOD1, PLOD3, POR, PPIB, PSEN2, PSENEN, PTGS1, RETSAT, RPN2, RTN2, RTN3, SCD, SEL1L, SELENOM, SGPL1, SHISA5, SIL1, SOAT1, SPCS3, SPTLC2, SSR4, SUMF1, SUMF2, TAPBP, TAPBPL, TECR, TMED4, TMED9, UNC93B1, VKORC1, WFS1, YIF1A

Column: NIHMS1508962-supplement-Sup_Table_3.xlsx-Sheet1-Name
Caption: data showed that lysosomal enzymes were specifically depleted in Cln8mnd samples (Fig. 2b and **Supplementary Table 3**)
Genes (52): ACP2, ACP5, ARSA, ARSB, ARSG, ASAH1, CPQ, CTBS, CTSA, CTSB, CTSC, CTSD, CTSF, CTSH, CTSL, CTSO, CTSS, CTSZ, DPP7, FUCA1, GAA, GALNS, GBA1, GLA, GLB1, GM2A, GNS, HEXA, HEXB, IFI30, LGMN, LIPA, MAN2B1, MAN2B2, MANBA, NAAA, NAGA, NAGLU, NEU1, NPC2, PCYOX1, PLA2G15, PLBD2, PPT1, PPT2, PRCP, PSAP, RNASET2, SCPEP1, SGSH, SMPD1, TPP1

Column: NIHMS1508962-supplement-Sup_Table_6.xlsx-BiFC_constructs-Oligonucleotides_used_for_cloning_the_BiFC-fusion_constructs
Caption: cloned into the pcDNA3.1/Myc vector (Invitrogen). Oligonucleotides used for InFusion cloning are reported in **Supplementary Table 6**
Genes (58): AGA, ARSA, ARSB, ARSG, ARSK, ASAH1, CTBS, CTSA, CTSB, CTSD, CTSF, CTSK, CTSO, CTSS, CTSZ, DNASE1, FUCA1, GAA, GALC, GALNS, GBA1, GGH, GLA, GLB1, GM2A, GNS, GUSB, HEXB, HPSE, HYAL1, HYAL2, IDS, IGF1, LIPA, LMF1, MAN2B1, MAN2B2, MANBA, MPO, NAAA, NAGA, NEU1, PCYOX1, PLA2G15, PLBD2, PPT1, PPT2, PRCP, PSAP, RNASET2, SCPEP1, SGSH, SIAE, SMPD1, TGFB1, TMED4, TMED9, TPP1
